Paper: PMC11336432
Gene lists read by software from the paper's tables and supplementary files (Rummagene). Names were converted to human gene symbols, whatever the organism studied; row order is not kept.

Column: mmc1.xlsx-Supplementary_Table_1-gene
Genes (165): BACE2, CD69, ARL5B, TIMP3, LAPTM5, ANXA4, KRT1, SKIL, FOSB, RPL36AL, NR4A1, GADD45B, SEMA4A, SGK1, GLUL, LAT2, FAM107B, SAMSN1, RHOBTB3, MSRA, LAPTM4A, TPSB2, MYADM, NSMCE1, PTGS1, FOSL2, SWAP70, DUSP2, H3-3B, CD82, TUBA1A, NFKB1, RHEX, ARHGAP18, HIF1A, VEGFA, VIM, PPP1R15A, BCL2A1, S100A4, MS4A2, CTNNBL1, LIF, DUSP6, GATA2, TENT5A, EGR3, PTMA, FTH1, SLC2A3, KIT, PTGS2, CD37, STX3, RASSF5, CD84, SDCBP, NR4A2, PLIN2, SLC18A2, ATP6V0A2, LMO4, FXYD5, GALC, ADCYAP1, TDRD3, VWA5A, ALDH1A1, TYROBP, CNRIP1, CAPG, ICAM1, JUND, DHRS9, ALOX5AP, RGS1, PLAUR, CALB2, PNPLA8, ARHGEF6, FCER1A, ANKRD28, RGS2, LTC4S, SOCS1, ACSL4, BHLHE40, RGS13, HPGDS, PRDX1, IL18, HDC, CREM, CD44, SERPINB1, PRNP, NFKBIA, STMN1, NR4A3, LYL1, NFKBIZ, IDS, CD83, SQSTM1, KDM6B, METRNL, BIRC3, NFKBID, RAB32, MAOB, ATP6V1F, LAX1, HPGD, REL, CPA3, LEO1, NTM, CSF1, LAT, ASAH1, IL33R, MCL1, TPSAB1, CD9, ARHGDIB, GPR65, TNFRSF9, TMEM233, FCER1G, ZEB2, LMNA, P2RX1, BTG2, RAC2, THAP2, IL13, SELENOK, GCSAML, CD63, BMP2K, CLU, FAU, RAB27B, IL18R1, SRGN, DDIT4, AREG, CLIC1, TMEM154, IER2, LPCAT2, CKLF, BTK, UBB, ZNF331, S100A6, CTSD, ANXA1, MITF, CAVIN2, NFE2L2, TAGLN2, EMP3, ALOX5, PPP1R15B

Column: mmc1.xlsx-Supplementary_Table_2-gene
Genes (35): ALOX5AP, ANXA4, FTH1, BACE2, RAB27B, LTC4S, STX3, CD9, SLC18A2, LAT, RHOBTB3, FCER1G, PLIN2, UBB, NFKBIZ, IL13, GALC, BTK, MSRA, P2RX1, NFKBID, ALDH1A1, PTMA, GPR65, STMN1, METRNL, CAVIN2, H3-3B, RAB32, GATA2, CD37, HDC, TYROBP, ADCYAP1, PRNP

Column: mmc1.xlsx-Supplementary_Table_3-features
Genes (13): ANXA4, MSRA, FTH1, PLIN2, BACE2, TYROBP, IL13, P2RX1, LTC4S, GALC, CD9, STMN1, PRNP

Column: mmc1.xlsx-Supplementary_Table_4-SYMBOL
Genes (52): UBXN10, HOPX, S100A1, TMEM132A, MYC, ZNF467, ALOXE3, RNF185, ACTC1, DNMT3B, LZTR1, CALHM5, GOLGA7B, ASRGL1, MT1G, TFF3, CADM1, TFRC, PTPRF, CARS1, SNED1, TROAP, HECW2, ELL2, LCN2, SH3RF2, PABPN1, PPFIA2, PTGS2, CENPA, FBXO6, PCBP1, SH3BGRL2, BEST1, LARP1, DUSP4, AKR1C3, FADD, GNB4, MYT1, TMEM200A, COL7A1, EIF4A1, EIF3D, MIGA1, ALB, ATP5MC3, SCNN1A, SPZ1, ARIH2, ATG16L1, RHEB
